Paper: PMC12426486
Source: Rummagene, which extracts columns of genes from supplementary tables. Genes are given as human symbols even where the study used another organism, and not in the table's order.

Column: MCO2-6-e70354-s001.pdf-9-Marker
Genes (19): CCR7, CD2, CD27, CD274, CD4, CD40, CD5, CD81, CD83, CD86, CD8A, CLEC4C, CXCR5, HAVCR2, IDO1, IL3RA, ITGAE, THBD, TLR9
